Gene lists read by software from the paper's tables and supplementary files (Rummagene). Names were converted to human gene symbols, whatever the organism studied; row order is not kept.

Genes (9): TNFRSF9 CXCR3 CCR6 CCR7 CXCR5 CD4 CD8A CD69 TNFRSF4
Column: Table1.docx-0-Antigen

Paper: PMC11663736
